Paper: PMC11967833
Source: Rummagene, which extracts columns of genes from supplementary tables. Genes are given as human symbols even where the study used another organism, and not in the table's order.

Column: ADVS-12-2415229-s004.xlsx-HCETSR-specific-GeneName
Genes (50): MDK, H2AC21, RPL29, RPS9, PPAN, TUBB2A, RPL6, CCDC70, TMEM71, ZNF222, MYO1B, H1-1, FLG, PRP4K, DIMT1, DIP2B, AP3B1, RPL4, RNF213, RPL13A, HSPA4, AP2A1, SPTBN1, TJP1, KRTAP19-5, RPL7A, CANX, ATP5F1A, LAMP2, LUC7L3, KRT13, RPL23A, ANXA1, PUF60, SPOUT1, RRP15, CRACDL, DEFA1, ACACB, PRKDC, RSL24D1, LUC7L, RPL7, DYNC1H1, C2CD5, TCERG1, SUB1, SRP14, UPF3B, U2SURP
